Source: Rummagene, which extracts columns of genes from supplementary tables. Genes are given as human symbols even where the study used another organism, and not in the table's order.

Genes (23): ACADL, ACADS, ACSL4, ACSL5, APOL3, CPT1C, DECR1, ECI2, FOXM1, GAPDH, GLRX5, GPX1, GPX4, GSTK1, GSTM1, GSTM4, HADHA, MGST2, SOD1, SOD2, SRXN1, TMX2, TXN2
Column: mmc1.docx-0-Gene
Caption: Multimedia component 1

Paper: PMC7286985
